Source: Rummagene, which extracts columns of genes from supplementary tables. Genes are given as human symbols even where the study used another organism, and not in the table's order.

Genes (20): PLA2G6 SNX27 ANKFY1 ENTR1 CASP9 VAPB PPP1R14C ANKRD50 GOLPH3 EHD1 OTULIN DNAJC13 FKBP15 TBC1D5 MON2 SNX3 ANKRD27 LRRK2 MICALL1 PTEN
Column: ebc-65-ebc20210023C.nxml--Unnamed_0
Caption: and stabilise the retromer core complexes as a newly formed ETC are generated (see **Table 1**)  Lists of retromer associated proteins and the impact of the Vps35 D620N variantSNX1/SNX2SNX5/SNX6SNX3SNX27Rab7TBC1D5VARPFAM21ANKRD50OTULINPTENDNAJC13 (RME8)DLP1α-synuclein(PARK1)Rab21Rab32Rab38Rabankyrin-5VAPBMAGE-L2-TRIM27EHD1CASP9Bcl-xLMICAL-L1SDCCAG3FKBP15ParkinMON2PPP1R14CGOLPH3LRRK2PLA2G6

Paper: PMC8709886
